Paper: PMC11724873
Gene lists read by software from the paper's tables and supplementary files (Rummagene). Names were converted to human gene symbols, whatever the organism studied; row order is not kept.

Column: 41398_2024_Article_3209.nxml-Table_2-Biomarkers
Genes (10): CCL25 CD244 CD6 CDCP1 GDNF IL10RB IL18 LIFR MMP10 TNFRSF9

Column: 41398_2024_3209_MOESM1_ESM.pdf-4-Unnamed_0
Genes (19): ADA AXIN1 CCL19 CCL20 CCL23 CCL25 CCL28 CCL3 CCL4 CD244 CD40 CD5 CD6 CD8A CDCP1 CSF1 CST5 CX3CL1 CXCL1

Column: 41398_2024_3209_MOESM1_ESM.pdf-4-Unnamed_3
Genes (22): ADA ARTN AXIN1 CASP8 CCL19 CCL20 CCL23 CCL25 CCL28 CCL3 CCL4 CD244 CD40 CD5 CD6 CD8A CDCP1 CSF1 CST5 CX3CL1 CXCL1 NGF

Column: 41398_2024_3209_MOESM1_ESM.pdf-5-CXCL6
Genes (14): CXCL10 CXCL11 CXCL9 DNER EIF4EBP1 FGF19 GDNF HGF IL10 IL10RA IL2RB IL6 IL7 S100A12

Column: 41398_2024_3209_MOESM1_ESM.pdf-5-CXCL6_1
Genes (25): CCL11 CXCL10 CXCL11 CXCL8 CXCL9 DNER EIF4EBP1 FGF19 FGF21 FGF23 FGF5 FLT3LG GDNF HGF IFNG IL10 IL10RA IL1A IL2 IL2RB IL4 IL5 IL6 IL7 S100A12

Column: 41398_2024_3209_MOESM1_ESM.pdf-6-Unnamed_1
Genes (15): CCL13 CCL2 CCL7 CCL8 CD274 IL12B IL17A IL17C IL18 KITLG LIFR MMP10 NTF3 OSM TNFRSF11B

Column: 41398_2024_3209_MOESM1_ESM.pdf-6-Unnamed_7
Genes (27): CCL13 CCL2 CCL7 CCL8 CD274 IL12B IL13 IL15RA IL17A IL17C IL18 IL18R1 IL20 IL20RA IL22RA1 IL24 IL33 KITLG LIF LIFR MMP1 MMP10 NRTN NTF3 OSM TGFB1 TNFRSF11B

Column: 41398_2024_3209_MOESM1_ESM.pdf-7-SLAMF1
Genes (7): STAMBP SULT1A1 TNFRSF9 TNFSF10 TNFSF11 TNFSF12 TNFSF14

Column: 41398_2024_3209_MOESM1_ESM.pdf-7-SLAMF1_1
Genes (13): LTA PLAU STAMBP SULT1A1 TGFA TNF TNFRSF9 TNFSF10 TNFSF11 TNFSF12 TNFSF14 TSLP VEGFA

Column: 41398_2024_3209_MOESM1_ESM.pdf-9-Biomarkers
Genes (31): ADA CCL19 CCL20 CCL23 CCL25 CCL28 CCL4 CD244 CD40 CD5 CD6 CD8A CDCP1 CSF1 CST5 CX3CL1 CXCL1 CXCL10 CXCL11 CXCL5 CXCL6 CXCL9 DNER EIF4EBP1 FGF19 GDNF HGF IL2RB IL6 IL7 S100A12

Column: 41398_2024_3209_MOESM1_ESM.pdf-10-IL-8; 41398_2024_3209_MOESM1_ESM.pdf-12-IL-7; 41398_2024_3209_MOESM1_ESM.pdf-14-IL-7; 41398_2024_3209_MOESM1_ESM.pdf-16-IL-7; 41398_2024_3209_MOESM1_ESM.pdf-18-IL-7; and 2 more
Genes (27): CCL13 CCL2 CCL7 CCL8 CD274 IL10 IL10RA IL10RB IL12B IL17A IL17C IL18 KITLG LIFR MMP10 NTF3 OSM SIRT2 SLAMF1 STAMBP SULT1A1 TNFRSF11B TNFRSF9 TNFSF10 TNFSF11 TNFSF12 TNFSF14

Column: 41398_2024_3209_MOESM1_ESM.pdf-11-Unnamed_0; 41398_2024_3209_MOESM1_ESM.pdf-13-Unnamed_0; 41398_2024_3209_MOESM1_ESM.pdf-15-Unnamed_0; 41398_2024_3209_MOESM1_ESM.pdf-17-Unnamed_0; 41398_2024_3209_MOESM1_ESM.pdf-19-Unnamed_0; and 1 more
Genes (30): ADA CCL19 CCL20 CCL23 CCL25 CCL28 CCL4 CD244 CD40 CD5 CD6 CD8A CDCP1 CSF1 CST5 CX3CL1 CXCL1 CXCL10 CXCL11 CXCL5 CXCL6 CXCL9 DNER EIF4EBP1 FGF19 GDNF HGF IL2RB IL6 S100A12
